Paper: PMC12013126
Source: Rummagene, which extracts columns of genes from supplementary tables. Genes are given as human symbols even where the study used another organism, and not in the table's order.

Column: main.nxml-Table_II-Gene
Genes (5): FOXO1, DLGAP2, PRDM16, SPAST, ITSN1

Column: main.nxml-Table_IV-Gene
Genes (7): GSPT1, MED1, MADCAM1, PCDH17, OR13C8, SLC35G4, APC

Column: main.nxml-Table_V-Gene
Genes (10): IFI27, ACE, SIGLEC10, EPSTI1, CC2D2A, IFI44, RETSAT, OAS2, MSR1, COL6A2
